Gene lists read by software from the paper's tables and supplementary files (Rummagene). Names were converted to human gene symbols, whatever the organism studied; row order is not kept.

Genes (6): FHIT FOXH1 PIK3R1 ATM AKT1 TERT
Column: 1471-2407-8-98.nxml--Candidate_genes
Caption: The median number of losses per tumor was 6.9% clones (range 0.**1**)  Summary of the most frequent copy number gains and losses. Table listing the most frequent copy number gains and losses, sorted in decreasing order, in relation to tumor stage. Columns give the cytoband, start reporter, end reporter, size (Mbp), and candidate genes in the regionTERTMAD1L1, NUDT1MYC, WISP1FOXH1AKT1RARB, TOP2BFHITPIK3R1MTAP, CDKN2A, CDKN2BATM

Paper: PMC2374796
